Source: Rummagene, which extracts columns of genes from supplementary tables. Genes are given as human symbols even where the study used another organism, and not in the table's order.

Genes (11): PRKCE, SSR3, FGA, IQGAP1, MYH9, ALB, FHOD1, MYH11, PRKCD, NEXN, CTNND1
Column: lqaf068.nxml-Table_1-Substrate

Paper: PMC12123410
